Paper: PMC11961123
Gene lists read by software from the paper's tables and supplementary files (Rummagene). Names were converted to human gene symbols, whatever the organism studied; row order is not kept.

Column: elife-103728-supp5.docx-0-Abbreviation
Genes (8): DBH, PRPH, GATA3, TUBB3, TH, ASCL1, CHAT, PHOX2B
